Paper: PMC7259792
Source: Rummagene, which extracts columns of genes from supplementary tables. Genes are given as human symbols even where the study used another organism, and not in the table's order.

Column: pbio.3000627.s007.xlsx-Assay_Status-HsName
Caption: (Fig 1A, **S1 Table**)  Complementation results for all assays.We list the results of each assay background (TS or hetKO) as well as tetrad complementation reassay status and the final overall status used for subsequent analyses. Also listed is the literature status of genes found in YeastMine as previously reported literature assays. Those without a literature status are considered novel to this study. hetKO, heterozygous knockout; TS, temperature-sensitive.(XLSX)  Click here for additional data file
Genes (394): MYH14, MYH13, PANK1, ARFGEF1, PDCL3, IQGAP1, TARS1, SMARCA2, DHFR, TOMM40L, ERO1A, COPZ1, LUC7L3, PRKCB, MYH15, PRPF40A, MAGEA12, HACD2, PGAM2, MAGEA8, TECRL, ACACB, MAGEA6, POLR2J3, UTP14C, PLK3, ARFGEF2, PRPF40B, SEC11A, EXOC6, YIPF5, IQGAP3, LUC7L, GRPEL2, TUBB, TUBGCP3, MAGEA1, PDCL2, GTF2H2, PPP1CB, TUBGCP2, DOP1A, FRYL, SEC31A, PSMB9, MAGEB6, TUBB8, DNAJB4, DDX3X, SEPTIN4, STXBP2, ACSS2, RPL36A, HSPA9, COPG1, PRKCH, STK38L, SLC25A31, PKM, NAPA, SEC61A2, AURKB, TBPL2, CDK2, PSMB10, MYH1, EXOC6B, HNRNPD, CALML3, MAGEB17, EIF3C, PSMB7, RAD21, PMM1, MAGEB5, KDELR1, EIF2S3, MOB3C, NSMCE4A, TAF9B, GDI2, RPLP0, POLR2J2, PYCR3, ACTB, EPC1, AURKC, STXBP1, EEF1D, PRKCQ, PGAM4, MOB3B, FBLL1, HNRNPDL, DNAJB1, TUBB3, CDC14B, CYB5R3, SLC25A6, CPSF4, PANK2, TUBB1, DDX19A, KPNA5, MAGEC2, TBP, RARS2, UGGT1, SLC25A33, GTF2A1L, MAGEB3, CCT6B, CDK1, RAB1B, NSMCE3, AURKA, SEC23B, WAS, PIP4K2B, GTF2H2C, PYCR1, RAD21L1, DHFR2, YIF1A, IPO5, TOMM20, ALAS1, STK38, TIMM17A, DDX5, CUL2, CFL2, SEC23A, ARPC1A, PRKCE, SUMO1, CAB39, COPG2, RAB8A, ALAS2, PABPC4, UAP1L1, RHOB, TAF7L, SPTLC3, PSMA8, NXF2, CSNK1D, CDC14A, DNAJB5, SCAF8, MEF2B, DDX19B, PMM2, SCD5, RPA2, MYH3, SUMO2, TAF1, ACTG1, RAB13, MYH10, NARF, RPL3L, PDS5A, GFPT1, TOMM40, MAGEA4, PKLR, HARS2, ACTBL2, PPA1, HACD1, MAGEB10, RPUSD2, UTP14A, RHOC, YIF1B, PSMB6, TIMM23, MEF2D, RPL3, RPL36AL, BET1, HARS1, SLC25A36, DDX25, MAGEB16, RAB8B, RRM2, ATP9B, EID3, ACTA1, YIPF7, CDC14C, ATP9A, FBL, NXF1, EXOC3, PSMA7, PPA2, RRP1, PGK2, ACTC1, NAPB, ERC1, RPL18, PABPC3, GTF2A1, SLC25A4, PGK1, UBE2G1, CUL1, POLR2J, NEDD4L, RHOA, MYH8, STXBP3, PSMB8, RPL10, MAGEE2, EIF1AY, RAB35, ERO1B, GNL3L, DSTN, TRAPPC2, CFL1, TOP2A, PAPOLG, BPGM, TAF1L, CHEK2, EPC2, ARPC5L, GSPT1, CALM1, UBE2R2, MAGEA11, TUBB6, HNRNPAB, CYB5R1, TUBG1, CSTF2T, TOP2B, LUC7L2, MAGEL2, MOB1A, ARPC5, SAR1A, EIF1, EIF4E1B, PYCR2, TRAPPC2B, SCAF4, RNF113B, SCD, CDC34, RNF113A, CSNK1A1, MOB3A, KDELR2, PIP4K2A, SUMO3, MAGEA3, CKS1B, MAGEA10, MYH2, EEF1B2, CSTF2, PANK3, FOXO3, EIF2S3B, MAGEA2, CDK3, MAGEB2, DDX17, TOMM20L, MOB1B, SEC31B, SDHC, ACTA2, MYH9, NEDD4, CAB39L, MYH7, ARPC1B, RRM2B, DOP1B, HMGCS2, RPA4, SMC1A, PSMB5, MAGEF1, TECR, UAP1, PABPC1, HNRNPA1, RANBP6, KPNA6, UGGT2, GRPEL1, DNAJB13, MAGEB18, PAPOLA, GFPT2, TUBG2, NMT2, ERC2, COPZ2, TUBB4B, CIAO3, SMC1B, PMPCB, SPTLC2, MAGEB4, KPNA1, MAGEB1, SEPTIN5, MYH4, IDI1, CDS1, PABPC1L, DDX39A, PPP1CA, RPL10L, STT3B, MYH11, BET1L, HNRNPA3, TUBB4A, SEPTIN7, TUBB2A, EIF1AX, EXOC3L1, EIF4E, NMT1, GNL3, GSPT2, PRKCG, SEC61A1, MAGEH1, SEC11C, TARS3, RRP1B, ACTR3B, RPL17, PLK2, EIF3CL, CCT6A, PGAM1, PRKCD, NUP54, RPL35A, IQGAP2, NDN, PPP1CC, TAF7, ACTR3, MYH7B, PRKCA, WASL, CPSF4L, ACTG2, TRAPPC3, TIMM23B, SLC35D4, UQCRC1, STT3A, RAB10, MYH6, TAF9, PDS5B, TIMM17B, CSNK1E, PLK1, PAPOLB, TRAPPC3L, IDI2, PIP4K2C, FRY, HMGCS1, TUBB2B, EIF1B, CDS2, CKS2, KDELR3, MAGEA9, DDX39B, RAB1A, SNRPG, SAR1B, GDI1, NXF3

Column: pbio.3000627.s009.xlsx-Ortholog_Properties-HsName
Caption: **S3 Table**  Protein and ortholog properties.Includes all properties assembled and calculated for all proteins or ortholog pairs used for ROC analyses. ROC, receiver operating characteristic.(XLSX)  Click here for additional data file
Genes (367): STT3B, PSMB5, EIF1AX, PPP1CC, PANK2, MAGEA11, UBE2R2, TAF7, NMT2, TUBB8, HMGCS1, MYH14, PPP1CA, UGGT2, DHFR2, TOMM20, RHOA, ERC2, RHOC, PLK2, YIF1B, EIF3C, MAGEA10, NDN, IPO5, GDI2, PRKCE, DNAJB5, TARS3, STXBP2, ARPC1B, RPA2, TUBGCP3, RAB13, ARFGEF1, ERO1B, SUMO2, EPC2, PRKCQ, RAD21L1, SCD5, AURKA, MAGEB3, POLR2J2, EID3, PSMB7, PRKCH, GDI1, ATP9A, TUBB, HMGCS2, RAB1B, STK38, ARPC1A, DDX5, PRPF40A, TUBB2B, MAGEL2, SEC61A2, TBP, NSMCE3, MAGEB5, ACTG1, CIAO3, PSMB8, SEC31B, STXBP1, TIMM17A, CDK2, DOP1A, PSMA7, PPA1, CDK1, DNAJB4, PRKCG, TOMM40L, ARFGEF2, SAR1B, MAGEB10, IQGAP3, KDELR1, PLK1, HNRNPA1, SEC23A, KDELR3, FRYL, RAB8B, NEDD4L, PYCR2, CDC14B, PDS5B, PGK1, ALAS2, MYH9, PMM1, PIP4K2A, CDS2, SEC61A1, ACTA2, NMT1, EEF1D, COPG1, TRAPPC3L, MAGEH1, SMC1B, MYH6, SPTLC2, DOP1B, EIF1B, UAP1, MOB3C, SUMO1, IDI2, HACD1, RRP1, GFPT1, CALML3, RAB10, CSNK1E, SNRPG, PGAM1, TUBGCP2, RPLP0, PABPC4, MAGEB2, SUMO3, GNL3, CAB39L, PAPOLB, SEC23B, PABPC1, CDC14C, RAB1A, DDX17, ATP9B, NXF1, GSPT2, MEF2B, PANK1, DNAJB1, COPZ1, ACTG2, PPP1CB, MAGEA6, CCT6B, AURKB, UGGT1, CSTF2T, UBE2G1, UTP14A, TARS1, MYH10, TUBB3, TUBB4A, MYH15, PDS5A, TAF7L, TUBB2A, CKS1B, PLK3, RANBP6, SCAF8, MOB3B, EXOC3L1, TECRL, ACTB, BPGM, TOP2B, TOP2A, CFL2, CKS2, TIMM23, CDS1, TIMM23B, TIMM17B, NSMCE4A, ACTA1, MOB1A, DSTN, BET1L, TAF1, RPL3, NARF, UQCRC1, SLC25A33, PYCR3, CSNK1D, HNRNPA3, RPL10, MYH11, EIF3CL, MYH13, GSPT1, SEC11A, DDX19B, RHOB, GTF2A1, MAGEB1, MOB1B, MAGEA12, MYH8, ACTR3B, SLC25A36, ARPC5, TBPL2, FBL, LUC7L2, HNRNPDL, PDCL2, RRP1B, HARS2, DDX39B, RPL10L, SEC31A, TAF1L, KPNA5, MAGEA2, TRAPPC2B, GRPEL1, MAGEA8, CDK3, SEC11C, PGAM2, EXOC6, IDI1, NXF2, RPA4, PGAM4, EPC1, SMC1A, TRAPPC2, MAGEA3, RAB8A, DDX39A, CUL1, NXF3, CSTF2, COPZ2, GTF2H2, RAB35, PSMB10, TOMM40, EIF2S3, EIF1, MYH1, MYH4, GTF2A1L, CUL2, PRPF40B, MYH2, PMM2, PRKCA, DDX25, MAGEA9, PAPOLA, EIF4E1B, AURKC, CALM1, MAGEE2, MAGEA1, EIF1AY, UAP1L1, PDCL3, KDELR2, LUC7L, SCAF4, WAS, TAF9, EIF2S3B, MAGEC2, PGK2, PSMA8, ACTR3, YIF1A, ARPC5L, IQGAP1, WASL, MOB3A, MAGEB18, RPL3L, ERO1A, ACTBL2, HACD2, STXBP3, PABPC3, CSNK1A1, MYH7, KPNA1, UTP14C, SAR1A, EXOC3, MAGEB16, MAGEF1, TOMM20L, PIP4K2C, PANK3, MYH7B, DHFR, EEF1B2, PSMB6, RRM2, IQGAP2, YIPF7, POLR2J3, RAD21, RRM2B, FBLL1, NAPA, TUBG1, GRPEL2, CFL1, ALAS1, MYH3, SCD, BET1, STT3A, CCT6A, KPNA6, PMPCB, TUBB1, PIP4K2B, EIF4E, TECR, PRKCB, ACTC1, CDC14A, CPSF4, GFPT2, FRY, CAB39, PPA2, MAGEB4, HNRNPAB, TUBB6, COPG2, PABPC1L, PRKCD, TRAPPC3, GNL3L, NEDD4, TAF9B, NAPB, PYCR1, YIPF5, POLR2J, MAGEB6, ERC1, TUBG2, RNF113A, TUBB4B, MAGEB17, LUC7L3, GTF2H2C, MAGEA4, PAPOLG, RNF113B, HARS1, STK38L, DDX19A, SPTLC3, CPSF4L, DNAJB13, HNRNPD, PSMB9, CDC34, MEF2D, EXOC6B

Column: pbio.3000627.s011.xlsx-AllReplace-HsName
Caption: **S2 Data**  Divergence data for 1:2 class comparison.This table corresponds to the raw data used to generate Fig 4A and 4B. The tabs are named according to which group of 1:2 orthologs they belong to.(XLSX)  Click here for additional data file
Genes (20): EIF1, EIF1B, CALM1, ALAS2, ERO1B, DDX5, TRAPPC2B, GDI1, CALML3, CKS1B, GDI2, TRAPPC2, ALAS1, DDX17, PGK1, PGK2, EIF1AY, CKS2, ERO1A, EIF1AX

Column: pbio.3000627.s011.xlsx-OneReplaces-HsName
Genes (44): PPA1, PSMA8, DDX39A, YIPF7, PMM2, PMM1, PSMA7, TARS3, ARPC5L, PPA2, IPO5, GRPEL1, GRPEL2, TECRL, TBP, RRM2, CDS2, WASL, HMGCS1, GFPT1, RRM2B, TECR, HACD2, GSPT2, DDX39B, TUBG1, HARS1, YIPF5, GSPT1, WAS, TARS1, HMGCS2, HACD1, TUBG2, DHFR2, DHFR, GFPT2, IDI2, HARS2, IDI1, ARPC5, RANBP6, TBPL2, CDS1

Column: pbio.3000627.s011.xlsx-NoneReplace-HsName
Genes (90): SPTLC2, TUBGCP2, TIMM17B, EEF1D, ACTR3B, SEC61A1, YIF1A, COPZ2, ACTR3, CUL1, TOMM40, PDS5B, NMT1, SLC25A33, STT3B, NEDD4L, GTF2A1L, TAF9, PDS5A, CCT6B, SPTLC3, CIAO3, PSMB8, PSMB6, SEC23A, RAD21, SEC31B, SMC1A, PSMB7, SLC25A36, RAD21L1, TOMM40L, NEDD4, TAF9B, SCD5, GTF2A1, CSTF2, PSMB10, CPSF4, RNF113A, UTP14C, COPZ1, TIMM17A, PRPF40B, STK38, CPSF4L, EPC2, UTP14A, STT3A, RRP1B, PSMB5, CSTF2T, PSMB9, EID3, BET1L, GNL3L, SMC1B, PMPCB, RPA4, SCD, ARPC1B, UQCRC1, TAF7, STK38L, YIF1B, TAF7L, NMT2, NSMCE4A, RPL3L, NAPA, CUL2, PRPF40A, RPA2, ARPC1A, GTF2H2C, GNL3, GTF2H2, TUBGCP3, NARF, SEC23B, BET1, NAPB, CCT6A, EPC1, SEC31A, RRP1, EEF1B2, RPL3, SEC61A2, RNF113B

Column: pbio.3000627.s008.xlsx-Literature_Comparison-HsName
Caption: **S2 Table**  Literature assay status from YeastMine.We list the results of 1:M ortholog assays previously reported in the literature as found via the YeastMine database. We also indicate whether these match our reported assays and the accuracy calculation reported in the text. 1:M, one-to-many.(XLSX)  Click here for additional data file
Genes (41): IPO5, PGK1, GDI2, TARS1, HMGCS1, PIP4K2A, SUMO2, CDK3, ERO1A, CUL1, RPLP0, CDK1, DDX39A, PLK1, EEF1B2, CALM1, PYCR1, CDC34, EIF2S3, FBL, EIF4E, PIP4K2B, CKS1B, CALM3, UAP1, CAB39, TECR, PGK2, DDX39B, EIF1B, CDC14A, RPA2, IDI1, DHFR, RHOA, SUMO1, WASL, NEDD4, CDS2, TBP, PRKCE
